Paper: PMC7934610
Source: Rummagene, which extracts columns of genes from supplementary tables. Genes are given as human symbols even where the study used another organism, and not in the table's order.

Column: parasite-28-14.nxml--Gene
Caption: TNFSF18 were more highly expressed in the CE-resistant group than in the CE-non-resistant sheep (**Table 3**)  Partial differential expression genes in the intestine, organized according to their function groupEpithelial barrier-lectin secretionCLEC9ACLEC10ACLEC4GNK cell activationIRAK1NKG7Mast cell activation and immune killingMCP1T lymphocyte activationNFATC2NFAT5Chemokine expressionCXCL12CXCL14CCL4CCL5CCL11CCL25CCL28Promote white blood cell migrationTICAM1Compensatory inflammation repair mechanismCYP17A1CYP1A1CYP2C19CYP3A24TNF expression relatedTNFRSF13BTNFRSF17TNFRSF1ATNFRSF4TNFSF10TNFSF13TNFSF15TNFSF18MHC relatedLOC101103957LOC101108696LOC101109747LOC101120148LOC101109080LOC101105609LOC101107908
Genes (27): CCL11, CCL2, CCL25, CCL28, CCL4, CCL5, CLEC10A, CLEC4G, CLEC9A, CXCL12, CXCL14, CYP17A1, CYP1A1, CYP2C19, IRAK1, NFAT5, NFATC2, NKG7, TICAM1, TNFRSF13B, TNFRSF17, TNFRSF1A, TNFRSF4, TNFSF10, TNFSF13, TNFSF15, TNFSF18
